Paper: PMC3217921
Source: Rummagene, which extracts columns of genes from supplementary tables. Genes are given as human symbols even where the study used another organism, and not in the table's order.

Column: pone.0026159.s011.docx-0-Gene
Caption: pluripotent stem cells, endoderm, mesoderm, neural crest and CNS cells, including neurons and glia (**Material S1**)  Patient clinical report and additional methods are described. (DOCX)  Click here for additional data file
Genes (93): ALDH1A1, ASCL1, ATP13A2, B3GAT1, BDNF, CALB1, CASP9, CHAT, CTNNB1, DBH, DCC, DDC, DNAJA1, DNMT3B, DRD2, EEF1A1, EN1, EN2, FOXA1, FOXA2, FOXD3, GAD1, GAD2, GAPDH, GATA1, GATA6, GDNF, GFAP, GPX1, GSTP1, HMOX1, HMOX2, HSPA1A, HSPB1, HTRA2, ISL1, KCNJ6, KLF4, LIN28A, LMX1A, LMX1B, LRRK2, MAOA, MAOB, MAP2, MNX1, MSX1, MSX2, MT1A, MT2A, NANOG, NCAM1, NEFL, NEO1, NES, NEUROG2, NKX2-1, NKX6-1, NOX1, NR4A2, NTN1, NTSR1, OLIG2, OTX2, PARK7, PAX2, PAX6, PDX1, PINK1, PITX3, PNMT, POU5F1, PROX1, PRPH, RET, ROBO1, ROBO2, ROBO3, ROBO4, SHH, SLC18A2, SLC6A3, SNCA, SNCG, SOD2, SOX1, SOX17, SOX2, SPON1, TERT, TH, TPH2, UCHL1
